Paper: PMC11770304
Gene lists read by software from the paper's tables and supplementary files (Rummagene). Names were converted to human gene symbols, whatever the organism studied; row order is not kept.

Column: main.nxml-Table_2-Gene
Genes (7): GATA4 YWHAZ SOX2 NANOG EOMES GAPDH SOX17
